Paper: PMC5620239
Source: Rummagene, which extracts columns of genes from supplementary tables. Genes are given as human symbols even where the study used another organism, and not in the table's order.

Column: oncotarget-08-68095.nxml--Symbol
Caption: value of members of the OXPHOS complexes I-V. These results are summarized in Table **5**  Prognostic Value of Mitochondrial OXPHOS ComplexesNDUFB3NDUFS8NDUFS4NDUFA4L2NDUFB4NDUFA13NDUFV2NDUFS3NDUFA10NDUFA3NDUFB8NDUFB2NDUFA5NDUFA7NDUFA1NDUFS2NDUFB7NDUFS5NDUFA2NDUFA9NDUFS7NDUFB6NDUFB11NDUFV1SDHCSDHBUQCR7UQCR6UQCR8UQCRFS1UQCR4/CYC1BCS1LUQCRCOX5BCOX6ACOX8ACOX17COX6CCOX7A2COX6BCOX6A2COX10COX7BCOX15COX5ACOX4NBCOX7ACOX4I1ATP5J2ATP5G3ATP5HATP5IATP5DATP5G2ATP5EATP5LATP5BATP5SATP5GATP5OATP5C
Genes (60): COX10, COX4I1, ATP5MC1, COX17, UQCRB, ATP5F1C, NDUFS2, COX8A, NDUFA3, ATP5MC2, NDUFA5, EMC8, ATP5MF, SDHC, NDUFA13, NDUFS8, NDUFS7, NDUFV1, NDUFA1, UQCR11, NDUFA9, ATP5F1B, NDUFB3, COX6C, NDUFB2, NDUFA2, ATP5ME, NDUFB4, COX6B1, UQCRFS1, COX5A, COX6A1, COX6A2, ATP5MG, COX15, DMAC2L, ATP5MC3, UQCRH, NDUFB7, NDUFS4, NDUFS5, NDUFB6, NDUFS3, SDHB, NDUFA10, BCS1L, ATP5F1E, UQCRQ, COX7A2, NDUFA7, NDUFV2, NDUFB8, ATP5PO, COX7B, COXFA4L2, NDUFB11, COX7A1, ATP5F1D, ATP5PD, COX5B
